Paper: PMC10055176
Gene lists read by software from the paper's tables and supplementary files (Rummagene). Names were converted to human gene symbols, whatever the organism studied; row order is not kept.

Column: media-3.docx-0-Symbol
Genes (265): AACS, AAGAB, ABCC12, ACTN4, ACTR3, ADAMTS14, ADAMTS15, ADAMTS17, ADAMTS2, ADH1C, ADRA1D, AIFM2, ALG11, APEX2, ARL5C, ASGR1, ATG16L1, BARHL1, BARHL2, BCL2L11, BHLHE22, BOP1, C11orf96, C1QL1, C2CD2, CA4, CACNA2D1, CACYBP, CALB2, CAPN15, CARMIL3, CASD1, CCDC188, CCDC88A, CD200, CD34, CD93, CDCP1, CDH23, CDK12, CDK15, CHL1, CHLSN, CNKSR2, CNPY4, COASY, COL11A2, COL4A3, COQ3, CREB3L2, CRY1, CSTF2, CTNND1, CTPS2, CXCL12, CYP19A1, CYP51A1, DCC, DDX41, DEGS2, DENND1C, DENND2A, DENND3, DHX16, DHX33, DLL4, DNAAF19, DNMBP, DRC4, DZIP1, ECHDC2, ELF2, EMC9, ENG, EPM2AIP1, EPS8L2, ERRFI1, EVI2B, EYA3, F3, FAM222A, FANK1, FDFT1, FEM1C, FGD5, FHIP2A, FIBIN, FMO2, FN1, FOXA1, FOXR1, FREM3, FTH1, GDI2, GIPR, GLP2R, GMFG, GOLGA7B, GPHA2, GPLD1, GPR3, GPR85, GRK6, H1-10, HFM1, HMGCR, HMGCS1, HS3ST2, HTR2C, IFIT3, IGSF6, ING2, INSIG1, ITPRIPL1, KANK1, KAT14, KCNA3, KCNJ8, KCNQ5, KDM3B, KIAA0319, KIF26A, KLF4, KLHDC7A, KLHL13, LANCL3, LIMD2, LIX1, LMAN2, LMX1B, LRRC47, LRRC4C, LRRTM3, LYPD1, MAGEE2, MAS1, MBIP, MDGA1, MICAL2, MID1, MIOS, MOV10L1, MSMO1, MSX2, MTA3, MTMR1, MTMR12, MYBBP1A, MYLK, MYOM3, NBEAL1, NCAM2, NCKAP5L, NDC1, NDST4, NEUROD2, NEUROD4, NEUROD6, NOSTRIN, NPTXR, NR4A1, NRIP1, NWD2, OGFOD3, ORC6, P2RY13, PAX5, PCSK6, PDC, PDCL2, PDE5A, PFDN4, PGCKA1, PHAF1, PIGV, PIPOX, PITHD1, PKIA, PKIB, PLA2G4E, PLEKHG4, POLR1E, PPARGC1B, PPP1R13L, PRADC1, PRDM11, PRICKLE4, PRSS56, PSMD1, RAB7B, RASL11A, RCN2, RCSD1, RDH13, RHBDL3, RHEBL1, RIT2, RNF19A, RSRP1, RYR2, SCAND1, SCD, SCLY, SCN7A, SGMS1, SH3BGRL3, SH3YL1, SIL1, SIM1, SIX4, SLC16A1, SLC35E2B, SLC38A10, SLC38A5, SLC39A13, SLC49A4, SLC9A5, SLC9B2, SLIT3, SNCA, SNX9, SPHK2, ST3GAL1, ST7, STARD13, STMN2, STX7, TAF7L, TARBP1, TASOR, TCF15, THSD7B, TINF2, TLNRD1, TMED5, TMEM231, TMEM72, TRPM1, TRPM6, TRPV6, TSPAN18, TTC34, UHRF1, UNC13B, USP14, USP3, USP38, VANGL1, VEGFB, VIP, VPS13A, VSX2, WDR75, WSB1, XKR6, ZBTB20, ZCCHC10, ZDHHC2, ZFPM2, ZNF142, ZNF267, ZNF410, ZNF526, ZNF692, ZNF711

Column: media-1.docx-0-Symbol
Genes (120): ACSL1, ACSL4, AFF1, ANGPT2, AP2A2, APEX2, ARMC8, ARRDC3, ATP6V0E1, ATP8B3, BBX, C1QL3, CA8, CACUL1, CAMK1, CAMKV, CASD1, CCDC13, CD200, CDK12, CHAT, COQ3, CPNE7, CPT2, CREBBP, CTXN2, DCLRE1C, DDIT4, DDX49, DENR, DQX1, ENG, ENTREP1, EPS8L2, EXOG, FXYD7, GALNT5, GEMIN2, GNG2, GPHA2, GPM6A, GPR173, GSN, GUCD1, HAS3, HERC6, HERPUD1, HFM1, HLCS, HMG20B, HPD, IFIH1, IKZF2, ITPRIPL1, KCNT2, KCTD11, KRT28, LPP, LSG1, MAML1, MATN4, MCMDC2, MEGF10, MORN3, MS4A6A, MT-ND6, MTF2, MYO1E, NAGK, NDFIP1, NDUFAF6, NFIC, NFKB1, NFKBIA, NGFR, NKIRAS2, NPTXR, NR4A1, NRG1, OTUD3, P2RY13, PADI2, PCSK6, PDC, PEX2, PITHD1, PKIA, PKIB, PLEKHF2, PLSCR5, POLA2, PP2D1, PRKAR1B, PTRH2, RBM20, SAMD15, SCAF4, SCN2A, SLC6A15, SLC9B2, SMIM18, SORBS3, SOX14, ST3GAL1, SUMO1, SYN2, SYNGR2, TFAP2B, TOB2, TRIB1, USP14, YIPF5, YKT6, ZBED4, ZBTB17, ZFR, ZNF324, ZNF428, ZNF526, ZSWIM5

Column: media-4.docx-0-Symbol
Genes (209): ABHD15, ADAMTSL3, ANGPT2, ANPEP, ARHGAP23, ARHGAP29, ARHGEF18, ARHGEF9, ARL2, BDH2, BMAL1, BMP7, CACNA2D2, CAVIN2, CCDC24, CCN3, CD109, CD163, CDC42EP1, CDC42EP2, CDKL4, CEP20, CHAT, CHODL, CHST3, CHTF18, CKLF, CLN8, CMTM5, CNTLN, COBLL1, COG7, COL6A1, COL8A2, COLEC12, COQ7, COX19, CPXM1, CSHL1, CTSK, CTTNBP2NL, DCLRE1C, DIP2B, DUS1L, DUSP16, DUSP7, DYNLT1, E2F6, E4F1, EFHD1, EIF1, EIF1AX, EMC8, ENKD1, EPHA10, ERBB3, EVPL, F13A1, FEZF1, FGF10, FGF13, FRMD4B, FRMD5, FRRS1, GINS4, GJC2, GLIS1, GNA12, GPR50, GRM3, HAPLN2, HCAR1, HDX, HERC6, HPD, HR, IFI44L, IFIH1, IFIT3, IL17RD, IQSEC3, IRF7, ITGBL1, JAKMIP3, KCTD1, KIAA0930, KLC4, KLHDC7A, LAP3, LAPTM4A, LHX3, LHX8, LRIG1, LSM2, LYSMD2, MAG, MARCKSL1, MFSD1, MGMT, MLXIPL, MOG, MRAS, MS4A6A, MX1, MYH6, MYO9B, MYRF, NADK2, NEU4, NGFR, NINJ2, NIPAL4, NMRAL1, NPTX1, NPTX2, NR0B1, NUDT6, NUP133, OAS1, ODAD3, OLFML2A, OLIG1, OLIG2, PCDHB11, PDE8A, PHLDB1, PHYHIPL, PIGP, PIM1, PIM3, PLEKHG3, PLEKHH1, PLPBP, POLA2, POU3F1, PP2D1, PPID, PPP3CA, PRDM6, PRIMA1, PRL, PRPS2, PRR29, PRR5L, QDPR, RAI14, RALGDS, RANBP3L, RAPGEF3, RASL11B, RBPJL, RGP1, RLN3, RNASEL, RP1, RPP25, RSRP1, RTKN2, SEC14L2, SELE, SEMA4C, SEMA4D, SERP1, SFI1, SIPA1, SLC15A3, SLC16A4, SLC26A7, SLC44A3, SLCO2A1, SLCO3A1, SLITRK1, SMAD7, SMIM3, SNAPC2, SOX8, SPAG6, SREBF1, SSB, SSR3, STK16, SUSD2, TF, THBS1, TIMP3, TMEM184C, TMEM235, TNFAIP8, TNNT1, TNNT2, TOB2, TRABD2B, TRIM7, TSGA10, TYRO3, UGT8, UNC5B, UNC5C, USH1G, USP54, UTP20, VIPR1, VSIG8, WDR35, WDR70, WSCD1, YIPF5, ZSWIM8, ZXDC

Column: media-2.docx-0-Symbol
Genes (268): ABCG4, ADAMTS17, ADAMTSL3, ADORA2B, ADRA1D, AEBP1, AK4, ALDH1L1, ANPEP, ANXA1, AP3S1, APLF, AQP1, AQP4, ARHGEF37, ARSI, ASAP3, ASB4, ASF1A, ATG16L1, BAIAP2, BGN, BHLHE22, C1RL, C1S, C1orf115, CAPS2, CARM1, CAVIN2, CCDC138, CCDC80, CCN3, CD300A, CD44, CEP20, CFAP300, CILP, CILP2, CITED4, CLDN2, CLIC6, CMBL, CNKSR1, CNTFR, COL18A1, COL23A1, COL3A1, COL4A3, COL5A2, COL6A2, COL6A3, COL8A2, COLEC12, CTSK, CXCL10, DCDC2, DDAH2, DENND2A, DHX16, DRAM1, DSEL, DUSP3, EFHD1, EFNA4, EMC2, EMILIN1, ENO4, EPHB4, EPOP, F5, FABP5, FAM131C, FAM167A, FAM180A, FAM222A, FASTKD4, FBN2, FGD6, FKBP10, FKBP14, FKBP9, FLACC1, FNDC7, FOXC2, FRMD5, FRZB, FTH1, FUNDC1, GABRB3, GASK1B, GGACT, GIPC2, GMEB2, GPATCH4, GPC4, GPD1, GRM2, GRXCR1, H4C11, HFE, HGF, HLA-DQA1, HLA-DQB1, HLA-DRA, HMGCR, HOMEZ, HP, HS3ST2, HTRA1, IL17RD, ISLR, ITGA7, ITGB3, KANK1, KANK2, KCNA4, KCNH2, KCNIP2, KCNJ5, KCTD14, KDR, KIF26A, KLHL13, LAMTOR3, LAPTM4A, LBP, LMAN1, LRRCC1, MAGT1, MAK, MAOA, MAP1S, MAP3K19, MAP3K9, MB, MBIP, MCRIP2, MFRP, MGAT5B, MIER2, MIOS, MRPL45, MRPS6, MSX2, MYO7A, MYOM2, NCCRP1, NEIL1, NETO2, NEUROD6, NICN1, NID1, NKAIN3, NPAS2, NPR3, NPTX1, NRIP1, NUDT11, OLFM1, PAK4, PDE1A, PDLIM2, PDLIM3, PGM5, PHAF1, PHLDA1, PHLDB2, PIK3R3, PIP5KL1, PKDCC, PLEKHA5, PLEKHG4, PMEL, POLR1E, PPIC, PPM1M, PPP1R13L, PRELP, PROS1, PSME1, R3HDML, RAB40C, RAI14, RALGDS, RASGRF2, RBM45, REST, RIPOR1, RRAS, RSPO2, RTKN2, S100G, SALL3, SAMD11, SCD, SCFD1, SCUBE1, SEMA3E, SEMA4G, SEPSECS, SFRP2, SFT2D2, SH3BP5L, SH3YL1, SHB, SHLD2, SIPA1L2, SLC13A3, SLC15A3, SLC16A2, SLC22A6, SLC25A29, SLC38A3, SLC39A1, SLC39A3, SLC44A3, SLC5A5, SLC66A3, SLC7A11, SLC9A2, SLCO3A1, SNAPC1, SNED1, SOX14, SP5, SPC24, SPPL2B, SRGAP2, STAB2, STIMATE-MUSTN1, STK16, SYNM, TAGLN, TCEAL3, TET3, TFCP2L1, THBS1, THUMPD3, TMEM168, TMEM200A, TMEM255A, TMEM72, TNNC1, TNNT2, TOR1AIP2, TRDN, TRMU, TRPV6, TSPAN6, TTC23, UBE2U, UNG, USP43, VGLL3, VIM, VPS37A, VSX2, VTN, WDR89, WIZ, WNT16, WNT5B, ZBED5, ZBTB20, ZC2HC1C, ZFHX2, ZMYND15, ZNF22
